Gene lists read by software from the paper's tables and supplementary files (Rummagene). Names were converted to human gene symbols, whatever the organism studied; row order is not kept.

Genes (1183): TUBA1C, TMEM50B, SLC38A10, YWHAZ, LMTK1, COL18A1, ASPHD2, HRH2, PKN2, STMN3, AXIN2, SLC25A37, GRIP2, TBC1D24, SH2D3C, NSMCE4A, HIVEP2, DDX55, OLIG2, MSL2, DNAJC3, GPR68, UBA5, TECPR2, REC8, GPX7, KCND1, C1QB, MRPL48, GLUL, TLNRD1, TOM1L2, ZNF200, TP53I11, PRSS23, BTAF1, ZFP42, SCAMP2, ELOA, SRXN1, SHROOM4, NRAS, SLC25A11, SMAP2, OS9, PRMT5, SQOR, ATP6V1B2, NME3, CLN5, DENND5A, KDELR2, PPDPF, AGTRAP, PLIN5, ARG1, ACAP2, SPG7, CHMP4B, OSBPL7, TSPAN14, GABPB2, CFAP68, UTP6, CROT, EPB41L4A, YWHAB, H2BC12, DRC2, ATP5MK, IRX1, APOBEC3D, ARHGEF11, EIF4A2, COMMD6, ACTN1, PLPP4, C1orf74, TCF3, PHACTR1, MBNL3, CAMK2N1, PDCD4, CXCL10, CFB, BRD4, CD300C, TLE3, FAAP100, FBXL20, HES6, CD151, PHLPP1, ZNF234, SPCS3, COL7A1, TRIM52, TARBP1, CDK10, CYP2R1, PCNP, TMEM176B, POP5, MALT1, GKAP1, ANXA5, ANKMY1, YWHAE, RPN2, KLHL24, IQCB1, VAMP1, SOD2, CHD9, SERPINA1, GAB3, LTBP4, FCGR1A, PDZD4, TSLIG2, GALM, ACP5, ZNF304, WAS, SIK1, NIBAN1, CLYBL, INPP5B, PROK1, MMP25, PDIA4, NOXA1, CISH, KRT73, SMAD5, S100A11, ANXA2, C8orf48, SRGAP3, TIFA, KLHL3, ART1, ZNF17, GOLGA8A, ITGB2, SNRPN, LSM7, ZNHIT3, ODAD4, MEX3A, SBNO2, COX7C, IPO11, RP9, PCBP1, SERPINA10, CDC42EP2, DMC1, TNFRSF10C, NOL12, APOL2, ZBTB42, NDUFB1, HPSE, CCDC125, ECHDC2, ATP6V0D1, USP49, FAM76B, NTN3, PLCH2, IFT57, ZNF426, SNX10, NDN, MAML2, CLCC1, ASB1, PARP9, FZD1, COQ7, TAF3, RELB, AGPAT3, ASS1, CLPTM1, CUEDC1, PPIL3, GDPD5, ASPM, PILRA, SECTM1, SARS2, NCAPG, MTRF1, IQCN, RPS7, HDC, ACACB, PRCC, ANKRD40, LRRC14, TNNC2, AHSA1, SPINDOC, ZNF514, MAP2K1, CPSF1, PTGES3, SMN1, EPHA1, TAF6L, QKI, TNKS, LIME1, HYOU1, BST2, TRAF3, BRWD3, AVL9, CTR9, RNF44, LAMA5, MAML1, TRIM27, NUDT14, RPL27A, SARM1, CCDC71, GAL3ST4, RNF182, LIMK2, APOL1, GADD45B, LARP1, FOSL2, C22orf39, STEAP4, MAP1LC3B2, TOP1, PSG3, LIX1L, ARK2C, SLC1A3, CIC, SSTR2, IL1B, ZNF30, RPS24, HOXC4, GBP6, GPSM3, GAS6, TESC, DAP, PPP1R13B, GCH1, LSP1, INTU, NEXN, KIFC2, HDGF, DNAH1, MTMR10, VDR, CHST12, DCAF6, ADAR, FAM20C, SPP1, NPC2, LRRK2, R3HDM2, FBXW9, KIF14, LAMP3, ZNF366, UAP1L1, SAMHD1, SELL, ZNF408, CBR4, C5AR1, PARM1, SHKBP1, SS18L1, GRN, KCTD21, SMPD1, NKIRAS1, NAPSA, RNF149, BCL2L11, APH1A, TPST1, ZNF763, ITCH, ALB, BIN3, CENPN, PLEKHG1, ABI2, ANKRD33, SLFN13, ARGLU1, MAN2B1, FOS, TTC14, IFI27L1, MAZ, RAB20, TRMT11, DUS3L, CAPRIN1, TUFT1, C19orf12, DNAJC8, GATA2, RIGI, IRF2, HYAL2, USP10, C17orf75, RALGPS1, SOCS1, TBKBP1, ZNF680, GFOD1, HPCAL4, VSTM1, RETREG3, ZNF789, PLP2, TUBA1B, COPS4, TSPOAP1, ANKRD17, HSP90AB1, FBN2, MPND, CEBPZ, KIAA1671, TMEM127, DDX6, PTAFR, LGALS9, ST13, PSMD11, UXS1, POGZ, IL10, FANCD2, NFE2L1, AFF3, ZC3H18, AGPAT1, RNF169, PTPRJ, PLPPR2, TUBGCP6, RCN2, RAB33B, RPH3A, LRP10, SACK1F, ZNFX1, TELO2, HLA-DOA, CSNK1E, CTSK, STARD8, GUCY1B1, SS18L2, CRIP2, FNBP4, CDA, COXFA4L3, CD6, IER2, TTC16, HNRNPA3, CRYGS, ABHD18, RNPEPL1, RPL29, PIP5K1A, TMEM185B, TREML2, THOP1, TAMALIN, AP2B1, ZNF558, NCALD, KIAA0040, VPS36, CXCL1, LILRA6, CFAP74, IQCC, CSF2RB, PCGF5, SLC29A1, SEC22B, TES, AMT, CYRIA, HADHB, ZNF24, MBTD1, DAZAP2, UBE2R2, SV2A, MT1G, SMYD4, DVL1, LCOR, GNG5, CD8B, SMNDC1, GALNT3, ZNF469, P2RY14, ZNF346, IGSF9B, MKNK2, TBC1D8, G6PD, PIN1, NLRP8, CD40, SIL1, ARL1, RASSF7, GPRASP1, CEP55, ZCWPW1, CAMK1, MPEG1, BOK, BCS1L, TMEM181, NRM, CLECL1, THUMPD2, NIBAN2, CTSF, SPC25, FLVCR2, ZDHHC14, ZFAND6, MRPS21, TMEM140, RAB3D, BEX2, CLC, IDUA, WARS1, RARS2, IFITM3, THBD, CHST13, RGS18, P2RX5, IRAK2, PHC2, SLC39A8, SERPINB8, NFIB, SOAT1, PLA2G2D, CA5B, CD14, SPATA2, SH3BP2, SORBS3, JSRP1, CENATAC, ZNF683, MSI2, EDARADD, PPARG, CMKLR2, SIRPB1, ALDOB, TCN2, DTX3L, C1QC, PPP1R9B, BST1, CDC42, SESN3, GRK6, TBC1D13, TPM2, SHCBP1, TLR2, PIN4, RGL1, SLC6A12, SHISA5, MOSPD3, BIN2, FBXW11, TMEM184B, LMNB1, ENPP2, ETV7, FBXO6, ATOX1, TBC1D10B, DPP3, MRPL32, VPS72, RNF19B, ID3, DGCR6L, ATXN7L2, TMEM107, RFX2, MAPDA, MLLT10, LMTK3, LPXN, AP1S1, EPB41L3, OCIAD2, OSM, RBMS1, FOXC2, RILPL2, RPL35, RBM12B, TEDC1, TXNDC12, CBFA2T3, PPP1R15A, HNRNPH1, DTWD2, BATF2, SERPINE2, LMAN1, PDIA6, SLC2A11, MTMR1, CXCL16, MAP1A, CCDC102A, GOLT1B, HACE1, ZNF573, PIK3AP1, MKLN1, SGSM2, TMEM217, MT1E, TSHZ2, CETP, DPEP3, GNPNAT1, ATP5PO, IGF2BP3, GBP3, ACCS, SPATA2L, PSMD3, FXR2, SCARF1, ANKRD36, NACC2, ZDHHC1, TMEM51, HP, SMARCD3, RPGRIP1, MON2, CMTM8, MUC1, PRR13, CEBPE, MEF2D, MLLT3, CDKN2B, PSMB9, CDCA5, KYNU, STAT3, NDUFS2, PLEK, MYADM, MARK2, TYW3, INSL3, AGL, TMEM186, HBS1L, HBE1, ZNF213, PLAUR, KIFC1, ERGIC1, CFP, IKZF2, ECE1, FBXO9, LMTK2, SAMD14, WDR75, PFDN5, HMG20A, FOXO3, CAMTA1, JUN, NAPA, PDIK1L, CRYZ, NKTR, ICAM1, ERP27, IRF1, TAP1, TNFRSF1B, SLC26A6, HACD4, UBQLN4, HMOX1, ACTA2, RBPMS2, GPR162, SLC25A42, CNTNAP2, CCR1, PLEKHG3, UQCC3, CASP7, SLC2A6, RABGEF1, ZNF486, SAMD4A, EGLN1, DRD3, PAXX, VOPP1, IL11RA, CFAP119, ZNF431, GSTM3, PRKAB2, ANKRD22, VENTX, KRT23, PI16, FURIN, ZNF264, ZNF700, SNRPG, ANGEL2, KIF15, GNB2, NBN, CYP4F12, TAF15, TNFRSF1A, TNFAIP3, WIPF1, WWC3, CITED4, SCN9A, LIMK1, CACNA1I, MTMR2, TRPM2, CYFIP1, CHRNA5, YME1L1, UTRN, COX6C, PREX1, ZDHHC8, LRATD2, RPL34, RETSAT, RMND5A, LCP1, SDSL, SLA, DPY30, LHFPL6, PDE5A, TRIB1, TMEM17, KLHL21, LOXL3, IL6R, ALDH1A1, BDP1, ZNF451, TRAFD1, PHLDB3, ZNF439, SPATA31H1, DUSP5, RAB3IL1, C2, TCTN1, TCEAL9, ENC1, CCRL2, ZMYND15, KIR2DL5A, DLG4, PXN, TOP3B, BLK, GP9, TM9SF2, RPS11, ZYX, GM2A, CLSTN3, CD40LG, ID1, CHPT1, ZCCHC2, GLT1D1, LNPEP, MCEE, PABPC3, MBD4, TTC21A, SDC1, CLK4, OGT, PLOD2, EGR1, TIAM2, LTO1, GNB1L, ZCCHC3, MAN2C1, RADX, SHMT1, EPHB4, UBE2C, CCND2, SHPRH, MFSD11, CD79B, RTN2, SH3BP5L, ZNF25, RPS6KA5, ATF6B, TIMM23B, EPC1, CCNB2, TRMT2B, MYD88, HECW2, LSR, SPN, JAGN1, RPS21, ATP5MC1, FAM193B, HIF1AN, IQGAP1, HLA-E, ZNF785, SLC7A6, STX17, CREBZF, MT1H, ADCY3, TCF7L2, PI4KA, KLF4, NFKBIB, CFAP410, ITGB3BP, LGALS3BP, CLDND2, ZBED5, TNFSF13, ENO3, CMPK2, SETD6, EIF2AK4, COX19, CENPT, TRIM21, LAPTM4B, RBM33, SIPA1L1, UBFD1, MACROH2A2, JAK1, FBXO34, APP, ADHFE1, NOC3L, RLIG1, LASP1, TARDBP, IL25, MLF2, SNX20, DNAJC30, C2orf69, TP53INP2, N4BP2, FTH1, OSBPL10, TFEB, IFT74, FUT7, RFC5, EEF1D, ARL4A, SH3GLB2, CTSZ, CTSD, FMNL1, CACNA2D2, ATL3, RBM5, CACNA1E, SPNS3, GUCA1B, TSPAN5, SCNN1D, NPHP3, PRKACB, ACVR1B, ASXL2, GPSM1, HRK, MAGT1, H2AJ, OAS1, RBM18, SEC13, DBNDD1, FCGBP, CHTF8, ZNF91, ZCCHC14, SYT11, EHD3, PRKCE, DYSF, KDM6B, PRAF2, BRIX1, CACNG6, ZNF483, COQ10A, CXCR1, PICALM, RPS23, ZNF638, ZFAND3, NEK8, REPS2, KLF12, RPS8, TMEM176A, ADAM28, CCL23, RBCK1, TMEM219, CAT, MYH9, ELL2, CD244, SAP18, ZNF337, TOR1AIP2, MYB, CFH, HP1BP3, HES4, ATF3, HEMK1, C11orf21, TCEA2, MYBL1, KLF3, ZNF721, MAP1S, WDR89, ZFP14, BATF, TP53I13, ZNF548, TRABD, UBE2L6, ABCB6, HEMGN, SNX4, TMEM106A, RASSF1, YPEL1, CCDC14, GAA, DGKQ, CYCS, DNAJC5, GNAI2, KHSRP, TSEN54, KCTD17, ADARB1, IRS2, ANKRD23, H2BC9, FLVCR1, EXT1, HLA-DRB4, STK3, IL15, ALG13, RNASEH2C, ARHGEF10L, FCN1, TLE5, ARL5B, MIIP, ZBTB6, MARCKS, ASPRV1, TRMU, MPPE1, PDCD11, GNG11, ANKMY2, KREMEN1, TMEM204, PPP3CC, MAX, MAP4, RHOG, RELA, AGAP6, ANKAR, ZC3HAV1, PIM3, ZNF540, MAT2B, PLD4, POLR3E, SKIC3, ALOX15, SRFBP1, ANAPC4, INPP4A, ARRDC3, HNRNPK, SUZ12, PPP1R2, IFFO1, BEND5, IGF2R, CLEC5A, TPX2, PLXNC1, DYNC2I1, PSMB2, IFTAP, PHIP, MIDN, NFKB2, CCDC59, GAB2, FYB1, FOXC1, NOP53, LLGL2, SKI, TYSND1, HIF1A, LDLR, YIPF4, RAB5C, LITAF, ECM1, SERPING1, CCDC106, DIP2A, LDHB, AP4B1, POLR3H, PICK1, RPS18, IFNAR1, MAFF, SLC30A7, DSP, RNF11, ABHD2, CRYZL1, ANKH, FKBP4, IL18, PDE4B, TCEA3, ARF1, TNS3, IFNGR2, YIPF6, APOOL, ZNF248, ALKBH6, RBBP9, RAB1B, PSAP, D2HGDH, GYPE, SFPQ, ZMYM1, MYOF, SEMA4F, FLNA, ZNF480, BLZF1, SLAMF8, SYN2, STYXL1, ACP2, MIX23, KIFAP3, APOL6, MIA2, UHRF1, SBF2, HLA-C, MTHFD2, NDRG1, SOCS3, RSL24D1, PSIP1, ADGRG5, USP47, CTPS2, MGAT1, NCR3, ALPP, CDC14A, SEC62, HIVEP1, PPM1F, SPATS2L, MICB, RPS6KA2, SENP2, PPIA, TTK, ITPR3, CCNA2, ITFG2, HOPX, RNF170, FBXL2, LCP2, UBE2L3, KLHL17, GK5, PDK3, VRK1, SFT2D2, CNN2, RFX7, PIK3R6, LILRB4, DIS3L2, BPHL, YWHAG, PLPP2, TTC13, HEMK2, KARS1, ZDHHC11, SNRPD2, F2RL1, PNPLA7, ARIH1, SLC9A5, ABCA1, CDIPT, TNC, IL2RG, MT2A, CDC20, PPA2, RPS14, CBX8, CYTIP, MRPL38, SORL1, FSCN1, OVGP1, COPG2, CHPF, ZNF395, WSB2, UCKL1, ZDHHC23, PNMA3, FRAT2, DBP, E4F1, LRIG1, NDUFA6, CAV2, TUBG1, ANP32A, INPP5F, FHIP2B, PLXDC2, CRY2, ST3GAL4, MRPS16, CEBPB, DCUN1D1, NHLRC2, DOK3, PSG9, JUNB, ELMO2, NDUFB2, GABARAP, UBTD1, SIGLEC5, KLHDC8B, RIT1, ENTR1, C5orf34, BASP1, TNK2, CLOCK, KRT72, VASP, FAM91A1, SPA17, RASSF5, ZDHHC19, NR1I2, ZNF687, TTC19, POMT2, WDR6, RTBDN, NUP54, CDH6, NECTIN2, SEMA4B, HMOX2, GNL2, AMOT, NDRG2, C6orf89, TNFRSF25, SH3BP5, ARHGAP5, ERBB2, TNIP1, MT1X, GSTM2, CRLF3, RIOK3, ZFP36, SUSD6, PLCB2, TTYH3, SRGAP2, LYN, PTPN6, NUP42, NETO2, GNG7, NFIA, STXBP3, SLAMF7, AIG1
Column: 41065_2025_522_MOESM1_ESM.xlsx-S1-Unnamed_1

Genes (1182): C6orf89, NOL12, UBTD1, RARS2, PDIA4, DRD3, CD40, ECHDC2, MGAT1, VOPP1, OCIAD2, TNC, DNAJC8, CNN2, MEF2D, TUBG1, PLA2G2D, ANKRD22, NPC2, CCDC106, JSRP1, GPSM1, CD8B, LRP10, FOSL2, SMYD4, ALKBH6, ZNF439, ABHD2, AIG1, ZNHIT3, ZBTB42, TIFA, FAM76B, DMC1, FANCD2, ZMYND15, RP9, MAP1LC3B2, ATP5MK, NCALD, VSTM1, MAN2C1, ZNF785, ZNF248, HOXC4, ARGLU1, FCN1, SOAT1, MPPE1, UBE2R2, SNX20, NCR3, PHIP, ARIH1, ACTN1, PNMA3, ITGB3BP, ECM1, RAB33B, NTN3, LILRA6, IL18, NLRP8, GATA2, MEX3A, APP, SRGAP3, PCNP, PPARG, ANKMY2, EEF1D, ALB, RNASEH2C, STK3, SRFBP1, KIAA1671, ZNF304, RNF182, CLECL1, STMN3, SDSL, ZNF638, CMKLR2, COX7C, CXCL16, MAX, ZMYM1, TELO2, MRPL48, FOXC1, TPX2, BEND5, MYD88, HEMK1, TRABD, FMNL1, CAV2, CLN5, CCND2, PPA2, EPB41L3, PNPLA7, ATF6B, NDUFS2, RHOG, ZNF469, LIME1, TNS3, TCF3, C2, SEC13, APOOL, YME1L1, MARCKS, SPATA31H1, SLAMF8, KARS1, CCNB2, RALGPS1, TAP1, OGT, TRPM2, ANAPC4, LCP2, YWHAZ, TRIM52, SH3BP2, PTGES3, C2orf69, PHACTR1, ANKRD33, ASS1, CTSK, PPIA, ZNF573, SH3GLB2, AGL, PICALM, HDC, PLEKHG1, LMTK2, CD244, SNRPD2, NHLRC2, CAMTA1, CD151, NSMCE4A, SYT11, SLC26A6, PPP1R2, CFH, MAML1, ANGEL2, MON2, ARL4A, FUT7, RNF44, ARF1, TNKS, TTC13, KIF15, PILRA, ZNF346, P2RX5, UBE2L3, SMAP2, TMEM184B, KIR2DL5A, TECPR2, NRAS, HEMGN, CD14, GNG7, TCEAL9, ANKRD40, CFAP410, PLD4, RELA, HYAL2, PDCD11, CTPS2, UBFD1, CHST12, MBNL3, EXT1, SCARF1, CAT, RNF149, ZCWPW1, HMG20A, USP10, FBXO9, CPSF1, MYBL1, SORL1, EIF4A2, ZBED5, TRMU, CD40LG, RABGEF1, TTC21A, PCBP1, MFSD11, RPL35, C5orf34, ARL5B, TTC14, HPCAL4, VRK1, ASPHD2, HES6, SEC62, ZNF431, GPR68, BOK, ANKRD23, MPND, JAK1, IFNGR2, ZNF486, MAFF, RMND5A, LAMA5, MT1X, PSMD11, ZNF337, ATL3, COQ7, BATF, TARDBP, CISH, RILPL2, NACC2, CFB, GBP6, ATP5PO, TIAM2, CFAP68, ERBB2, RPS8, SS18L1, PLCB2, NPHP3, SETD6, OS9, ACAP2, ATP5MC1, BIN3, FLVCR1, ACCS, FRAT2, ACP5, ZFAND6, RIOK3, TUBGCP6, SOCS1, HEMK2, BTAF1, DAZAP2, NDUFB2, CLCC1, DLG4, LILRB4, PSG3, ADARB1, CCRL2, WARS1, HNRNPK, GNB1L, APH1A, PLAUR, RAB1B, MICB, TRAFD1, TSLIG2, PLP2, WDR89, ZCCHC3, ADHFE1, C1QC, KIFC1, FBXO6, BASP1, TOP1, RGL1, SLC29A1, PRKAB2, COPG2, FYB1, GKAP1, PIN1, GRIP2, SRGAP2, SLC25A11, F2RL1, IDUA, C11orf21, CLOCK, ZNF395, DNAJC5, TPM2, CBR4, TTC19, ATP6V0D1, LHFPL6, PRKCE, TNFRSF1A, SH3BP5L, PRR13, INPP4A, SMARCD3, FLNA, SACK1F, SEMA4B, CDA, TRIM27, TCN2, IRS2, TBC1D8, SHISA5, CYRIA, SKI, AP1S1, SLC2A11, HACD4, TRMT11, IL11RA, IFNAR1, STYXL1, CCR1, PARM1, RBBP9, HNRNPH1, MTMR2, KIFC2, RPS6KA2, RTN2, RFX2, TLE5, RSL24D1, GSTM3, GAB2, CETP, ASPM, SLC25A37, CFAP74, COL7A1, PI16, ETV7, CCDC59, CSNK1E, ZFP42, ZCCHC14, HRH2, SIPA1L1, VENTX, USP47, ZNF426, THUMPD2, PLXNC1, BRWD3, RETREG3, CCDC125, RPS21, GPRASP1, MTMR1, RCN2, IFT74, HES4, TSHZ2, ANKRD36, CENPN, CEBPE, ZNF480, KRT72, RLIG1, ZNF200, NBN, GLT1D1, COX19, HIF1A, JUN, SERPINA1, ANP32A, RPH3A, JAGN1, TUBA1C, TSEN54, NIBAN1, GM2A, CLEC5A, SECTM1, VPS72, SS18L2, GALM, AXIN2, PARP9, INTU, GADD45B, TNK2, RNF169, REC8, ANKAR, IRF2, RPGRIP1, RELB, CHRNA5, INSL3, VPS36, SBNO2, GALNT3, COPS4, PIM3, HIVEP2, ZNF483, EHD3, CENPT, LDLR, CTSZ, ZNF17, FAM20C, BRD4, GPSM3, ZNF548, GNL2, ZNF24, FHIP2B, ALDOB, TP53I13, FSCN1, TES, SQOR, ADAM28, GSTM2, C5AR1, MYOF, CROT, FURIN, IRAK2, SIK1, REPS2, CRYGS, MAT2B, TSPOAP1, SOCS3, LITAF, RBM12B, LSP1, NFE2L1, TOR1AIP2, LNPEP, RIT1, UTRN, PRAF2, CLDND2, BRIX1, BATF2, BEX2, LCP1, DOK3, TMEM50B, RFC5, MT2A, C8orf48, ZNF234, ICAM1, THBD, PLCH2, TBC1D13, RNPEPL1, SORBS3, NUP42, ASXL2, SMPD1, SPCS3, CYCS, NDN, COMMD6, NME3, LRIG1, SH3BP5, FAM91A1, CLPTM1, GLUL, MT1E, STAT3, RGS18, CCL23, SLC9A5, KDM6B, LYN, IFTAP, ZDHHC23, GCH1, DBNDD1, SHROOM4, MACROH2A2, MTMR10, BCS1L, HLA-DRB4, NDRG1, NAPA, SCNN1D, FOXO3, SPATA2, PTPRJ, SNRPN, GAL3ST4, AGPAT3, ANKMY1, SERPINE2, SPC25, CHPF, PRMT5, CREBZF, COXFA4L3, FXR2, MAGT1, KLHDC8B, HPSE, GBP3, ATOX1, NUDT14, SAMD4A, HIF1AN, TBKBP1, RBPMS2, LRRC14, KREMEN1, PSAP, SMAD5, TAF6L, PPP3CC, DPY30, GABARAP, UAP1L1, TNNC2, ZNF25, RPS18, ZNF213, IFI27L1, MRPL32, TMEM107, TUBA1B, MTRF1, MLLT10, CXCR1, TAF3, DNAJC3, WDR75, OAS1, BST1, ERGIC1, CTSD, SELL, ITCH, TMEM17, MAP4, DDX55, CYP2R1, LTO1, COL18A1, CD79B, CITED4, KCTD21, TIMM23B, ARK2C, NDUFA6, ECE1, E4F1, PFDN5, ZDHHC8, FKBP4, ENTR1, RNF170, RFX7, SMN1, MCEE, ZNF721, ZFP36, MBTD1, TARBP1, CCDC102A, DUSP5, H2AJ, MTHFD2, CHMP4B, SPG7, SAP18, LIMK2, ZNF540, THOP1, ST3GAL4, RPN2, POLR3E, TLR2, ALOX15, PPIL3, TAMALIN, MYADM, KDELR2, SENP2, RPS23, TFEB, TMEM127, DPEP3, FBXW11, GYPE, RAB3D, OLIG2, AGTRAP, UBE2C, IL15, SLC7A6, EIF2AK4, HADHB, CAMK1, EPC1, SCN9A, SNX10, PREX1, NKIRAS1, GAS6, CLYBL, KRT73, FCGBP, CDK10, RBM33, EGR1, ENPP2, CLC, ZNF91, ST13, TTC16, TNIP1, SDC1, IL6R, FBN2, HMOX2, LTBP4, AMOT, NETO2, CHST13, PSMB9, LIMK1, BPHL, RIGI, MIA2, SLAMF7, MAP2K1, SARM1, SIL1, LLGL2, SPA17, PPP1R13B, GUCA1B, IL1B, EGLN1, CNTNAP2, ZNF789, RAB20, STX17, SBF2, TYW3, CSF2RB, RAB5C, SPP1, ANKRD17, YIPF6, SERPING1, VAMP1, SESN3, ODAD4, AFF3, PHLPP1, ADAR, PRSS23, SARS2, ELMO2, TMEM219, ATXN7L2, ZDHHC11, BST2, KLF12, GPR162, DCAF6, PDIA6, PI4KA, WIPF1, CTR9, TMEM204, SLFN13, ADCY3, BDP1, MYB, CD6, LGALS9, WWC3, ZC3HAV1, POMT2, MIIP, RASSF1, TM9SF2, PDZD4, UBE2L6, KLF3, FNBP4, SPATS2L, KYNU, LARP1, PDE4B, ZNF700, GK5, CENATAC, TAF15, FZD1, CHD9, IL25, YPEL1, CRIP2, CXCL10, PDK3, SNRPG, SFPQ, DNAH1, RBM5, SPATA2L, ZNF514, PSMB2, SFT2D2, DPP3, SCAMP2, NECTIN2, KLHL17, TEDC1, SRXN1, MRPS16, DGCR6L, AHSA1, SHPRH, CUEDC1, HYOU1, NOXA1, IGF2BP3, MAP1A, HLA-C, R3HDM2, GAA, DYSF, LDHB, SLC6A12, TXNDC12, PXN, HLA-DOA, PTAFR, MAN2B1, ZDHHC1, C19orf12, ZFAND3, SYN2, GP9, ARRDC3, YWHAB, SGSM2, S100A11, TBC1D24, PCGF5, GAB3, NOC3L, CD300C, FOXC2, D2HGDH, BIN2, STXBP3, AGPAT1, SPN, TPST1, CCNA2, CAPRIN1, VASP, OVGP1, UQCC3, PPDPF, POP5, INPP5F, CBFA2T3, AGAP6, PDCD4, IGSF9B, GFOD1, SAMD14, TMEM106A, H2BC12, N4BP2, SLC38A10, AP2B1, ID3, G6PD, LRATD2, ZNF451, WSB2, LSR, OSM, PSMD3, TRIM21, PHC2, PRKACB, TMEM186, PKN2, ANXA5, WDR6, NFKBIB, KIFAP3, TP53INP2, MAPDA, ABHD18, SIRPB1, ZDHHC14, FAAP100, FCGR1A, MIX23, RBM18, GNB2, UHRF1, SHCBP1, EDARADD, YIPF4, PLIN5, RBCK1, DRC2, HECW2, TMEM185B, ZDHHC19, CEBPB, DUS3L, DIP2A, APOL2, MT1H, POLR3H, SSTR2, ASB1, DTX3L, GNPNAT1, LMAN1, HNRNPA3, ADGRG5, NCAPG, CEP55, MIDN, ZNF687, TLNRD1, SAMHD1, ZNF763, NFKB2, LCOR, IER2, PSG9, CYFIP1, WAS, TCTN1, TESC, RPL29, CDC42EP2, PLEKHG3, HP, GRK6, QKI, CAMK2N1, KIF14, ARHGAP5, FAM193B, VDR, GDPD5, PIK3R6, IFITM3, ZNF30, AVL9, DBP, IL2RG, C1QB, PLOD2, DVL1, DYNC2I1, UTP6, KLHL3, HBS1L, RPL27A, RPS11, ITFG2, ENC1, DSP, TMEM51, SUZ12, TRAF3, CFAP119, KCTD17, CHPT1, PSIP1, RPS6KA5, HACE1, PIP5K1A, DDX6, NOP53, TUFT1, ALPP, LASP1, TNFSF13, RAB3IL1, RTBDN, ATF3, PRCC, IFFO1, IPO11, TMEM176B, RPL34, FOS, ACP2, IQCB1, CDC20, NFIA, LMTK3, UXS1, SMNDC1, LPXN, SERPINA10, KHSRP, CRYZ, P2RY14, MAP1S, AP4B1, IRF1, FBXW9, MSL2, TNFRSF25, ELL2, MYH9, CLSTN3, CACNG6, DGKQ, PDE5A, IRX1, ZNF408, ZC3H18, ZNFX1, SKIC3, ZNF264, MKNK2, DTWD2, TLE3, SOD2, GRN, MSI2, LSM7, SUSD6, SEC22B, C1orf74, PIK3AP1, MRPL38, PHLDB3, TREML2, TTK, SLC25A42, PLPPR2, POGZ, APOL6, PIN4, UBQLN4, GNG11, FBXL2, ZNF680, MKLN1, CACNA1I, ALDH1A1, LMNB1, ENO3, GOLT1B, HMOX1, NIBAN2, AMT, ZFP14, SH2D3C, CFP, GPX7, TCF7L2, TNFRSF1B, CYP4F12, APOL1, CCDC14, SLC2A6, CRYZL1, MARK2, SEMA4F, HDGF, SLC1A3, TYSND1, NDUFB1, ACTA2, SHKBP1, CEBPZ, RPS7, LRRK2, RPS14, IQCC, CMPK2, CDCA5, JUNB, RBMS1, CRLF3, MBD4, TCEA2, PABPC3, CA5B, TSPAN5, DNAJC30, SHMT1, NEK8, LAMP3, SPNS3, MAML2, ARHGEF10L, ITPR3, INPP5B, UBA5, RPS24, GNG5, HLA-E, MLLT3, RASSF7, GUCY1B1, CDH6, IFT57, IQGAP1, HIVEP1, ZYX, PDIK1L, ATP6V1B2, NR1I2, ARHGEF11, CBX8, BCL2L11, RETSAT, FTH1, ART1, ELOA, EPB41L4A, SLC30A7, GABPB2, FBXL20, PPM1F, TMEM217, UCKL1, MPEG1, IKZF2, MT1G, SERPINB8, ARG1, PAXX, MALT1, RNF11, FBXO34, CXCL1, EPHA1, STEAP4, MLF2, TBC1D10B, TRIB1, MAZ, CDC42, KIAA0040, HOPX, CIC, ABI2, COX6C, ANKH, RADX, YWHAE, YWHAG, NEXN, ACVR1B, HBE1, OSBPL7, PLEK, KLHL21, CRY2, CDC14A, OSBPL10, TSPAN14, ZBTB6, ZNF683, ANXA2, CMTM8, MOSPD3, CASP7, LAPTM4B, SLC39A8, CACNA2D2, PPP1R9B, CDKN2B, ABCB6, DAP, MUC1, SNX4, TMEM181, USP49, ASPRV1, NRM, NAPSA, CYTIP, HSP90AB1, DENND5A, TNFRSF10C, TOM1L2, PLPP4, FLVCR2, TOP3B, HP1BP3, CLK4, PROK1, MMP25, ZNF366, ERP27, CTSF, ARL1, GOLGA8A, BLZF1, PLXDC2, DIS3L2, KLF4, EPHB4, NDRG2, H2BC9, CDIPT, KRT23, ITGB2, CCDC71, NFIB, NKTR, IL10, TRMT2B, ZNF558, TMEM176A, KLHL24, ALG13, TMEM140, TCEA3, SV2A, GNAI2, SPINDOC, COQ10A, NUP54, SIGLEC5, LIX1L, IGF2R, TTYH3, LOXL3, STARD8, BLK, PPP1R15A, RASSF5, IQCN, PICK1, LGALS3BP, HRK, PLPP2, SLA, PTPN6, TNFAIP3, ACACB, CHTF8, ABCA1, LMTK1, C22orf39, CACNA1E, ZCCHC2, C17orf75, APOBEC3D, MRPS21, TP53I11, DCUN1D1, KCND1, RNF19B
Column: 41065_2025_522_MOESM1_ESM.xlsx-S1-Unnamed_8

Genes (39): MALT1, SOCS1, HP, CHMP4B, FLNA, ADAR, SPP1, BST2, YWHAZ, CLEC5A, IGF2BP3, TCEA3, PPARG, CFH, APP, LDLR, FOXO3, TIFA, IQGAP1, OGT, ANXA2, MPEG1, SUZ12, GABARAP, RPL27A, TRIM21, TAF6L, ITCH, MYH9, PKN2, ZDHHC1, SEC22B, VDR, PLAUR, IL18, STAT3, SNRPN, SLC30A7, CYCS
Column: 41065_2025_522_MOESM1_ESM.xlsx-S5-Unnamed_1

Paper: PMC12333193
